Gene lists read by software from the paper's tables and supplementary files (Rummagene). Names were converted to human gene symbols, whatever the organism studied; row order is not kept.

Genes (8): ATG12 ATG16L1 ATG7 BCL2L13 BECN1 CTSD MAP1LC3A ULK1
Column: v1.xml-Table_2-Human_homolog

Paper: PMC13691570
